Source: Rummagene, which extracts columns of genes from supplementary tables. Genes are given as human symbols even where the study used another organism, and not in the table's order.

Genes (5): RPS16 RPS17 RPS18 RPS19 RPS20
Column: au6c01417_si_001.pdf-6-S15

Genes (6): RPS23 RPS24 RPS25 RPS26 RPS27 RPS28
Column: au6c01417_si_001.pdf-9-S12

Paper: PMC13798289
